Gene lists read by software from the paper's tables and supplementary files (Rummagene). Names were converted to human gene symbols, whatever the organism studied; row order is not kept.

Genes (79): GNE, SRD5A3, PER1, SERTAD2, PHLDA3, MAN2C1, PSMD11, CD68, FCER1A, SLC40A1, CEACAM1, OSBPL2, BLVRB, CD36, USPL1, CENATAC, HACD1, NMNAT1, BACH2, NSF, MOGS, PRICKLE1, HTRA2, MYO1D, TMEM81, SF3A2, MECR, RARB, GCN1, DSG2, TMEM144, ISYNA1, TNFAIP2, BOLA3, BCS1L, PKLR, RPUSD4, PCYT1B, NAPA, TNFAIP3, ERCC8, PITRM1, ELOVL1, PSEN2, NOL9, CAMLG, BTRC, HSPB6, ERBB3, PTGER2, PML, ZFP36L1, NAALAD2, ASNS, CRYL1, CXCL9, GLCCI1, ARHGDIA, POLB, SENP5, SIAH2, ZNRD2, ADGRL2, RHOG, ATP5MC1, SEC24D, SLC14A1, GRINA, SORBS1, MRPL35, PRNP, GTPBP3, VEGFB, TCF19, MS4A7, GADD45GIP1, IFT27, ZFPM1, NR2F1
Column: supp_jem.20130736_JEM_20130736_TableS1.xlsx-Table_1-Table_S1_Microarray_analysis_of_the_differentially_expressed_genes_in_Msi2-deficient_LSK_cells
Caption: Supplemental Material

Genes (121): VEZT, STAT4, EVI5, IL6ST, CDKN1C, DDAH2, CLIC5, CD274, RCN2, CERS4, SKAP2, TRPM4, ATP1B1, RAB33B, TRIM21, MARCKS, TGFBR1, ACVR1, PKIB, FSTL1, SYNM, CCR5, SELP, NDRG4, SGSM1, TNFRSF13B, CLEC4E, TTYH2, PLA2G4A, PTPRM, BFSP2, CIRBP, CALCRL, DNTT, HMGA2, SFT2D3, CORO7, PLEKHA7, MYCN, SESN1, LAPTM4B, TFEC, TEAD2, ENTPD1, PSMA8, ESR1, MN1, TSPAN14, VANGL2, ROBO4, OTOS, PRPS2, RNF122, ERG, SORL1, P2RX1, WDR13, RAI14, VASH1, PCBD1, NSG2, DUSP4, MYCT1, PARP12, FGD5, SFXN4, CSAD, RO60, KLHL4, BPIFC, KANK2, PHLDB1, P2RY14, LY75, GSTM2, TPM1, SRXN1, GNB4, SERPINF1, TCF7L2, IER3, GFI1, SNED1, CLEC1A, DHRS3, UACA, TSPAN6, CNNM4, IL18RAP, THY1, CD33, SH3BP5, CASP12, GCH1, MIPOL1, TWSG1, ARMCX1, TUBB6, ITGA9, NOTCH1, ADAM11, CYTH4, TTC8, RNF144A, NOL3, CYP51A1, RECK, DHRS1, CDKN1A, ATXN1, STXBP4, CUEDC1, GHR, GPR65, ATG10, BEX2, B4GALNT4, SYP, NECTIN3, MYLK, SERPINH1
Column: supp_jem.20130736_JEM_20130736_TableS1.xlsx-Table_1-Unnamed_5
Caption: Supplemental Material

Genes (60): ARL6IP1, KLRB1, CBX3, MS4A6A, APH1A, AAMP, ADRB2, HES1, POMGNT2, ASIC1, ABCA3, AHNAK, MID1, APBA2, VLDLR, ADAM17, ABI3BP, CTSG, ACTB, RECQL4, PDCD4, ATF5, SLPI, RGS2, TGFB1, AXIN2, ERMAP, ACVR1B, PROM2, AARS1, ACO2, ADAM9, APAF1, AKR1C3, ABCA1, LY6S, DYRK1B, UNC5B, BMP4, AANAT, CCNB1, ABI2, LTB, ANLN, TTLL12, ELANE, ABCC3, COG1, HBG2, ANAPC1, ATOH1, ABCB1, AURKA, RHOB, CLC, IL6R, ASPH, ABCC8, AARSD1, BTG1
Column: supp_jem.20130736_JEM_20130736_TableS2.xlsx-sig6nolsc_txt-Unnamed_2
Caption: Supplemental Material

Genes (67): ADRB3, KEL, ACTA1, ACTB, LTB, DLL1, ATM, GLI1, CD8A, TMEM131L, HDC, SLC12A4, ANAPC10, MS4A3, ABCA7, ACADM, CD53, TPD52, MMP1, FAT2, ADHFE1, AXIN2, PLIN2, RALY, ARL4A, TRIOBP, LY6S, ACP6, ARL6IP1, SHISA5, ANXA6, AAMP, BGLAP, BIRC2, KIF5B, AASDHPPT, RASEF, NCF1, ADAMTS2, SETMAR, HES2, TNFRSF10A, BUB3, ZNF12, ASPM, BIRC5, LPL, ACTN1, ARL6IP5, ADAM12, BMP5, LY86, FAM120A, EIF4G2, ANXA1, ASIC1, CDK2, A2M, CLDN12, E2F5, ACVR1C, ABCC5, APEX1, CDC20, ALDH1A1, IFI30, ABCA5
Column: supp_jem.20130736_JEM_20130736_TableS2.xlsx-sig6nolsc_txt-Unnamed_3
Caption: Supplemental Material

Genes (70): CARD9, HS6ST2, ADRB2, SLC7A6, BMPER, ANAPC11, SEMA3F, MS4A3, CACNA2D4, ABCA7, PROCR, LGALS3, GLI2, AAK1, APOE, KIAA0513, BMP6, ADAR, ATG7, HPCAL1, PTHLH, AAAS, ASS1, CCL2, HNRNPA2B1, ARMCX1, ACAT1, LUZP1, HES3, ADM, C3, SLC40A1, ATAD2, BMP4, ADRM1, CDK8, SLC25A32, ARL5A, CCN4, ABCB8, HSPA1B, LEFTY1, CREM, AATF, AKT1, APLP1, NEMF, MSRB1, ABCC1, CTSG, ATR, DNTT, EPS8, HOXA9, CREBBP, ABCA12, TKT, CDKN3, ARL6IP5, CDC6, CD8B, ALDH3A2, GZMA, ACOX2, BAX, FURIN, ABCA1, MRGPRX3, ACTB, ADAM9
Column: supp_jem.20130736_JEM_20130736_TableS2.xlsx-sig6nolsc_txt-Unnamed_4
Caption: Supplemental Material

Genes (72): AR, GCNT2, CDH1, BMP7, ATRNL1, C5AR1, AURKB, ABCA1, ADAM9, AHI1, AGT, DKKL1, MPO, DDX4, CLNS1A, BTRC, GNL2, PAK1, CENPF, CRP, A1BG, HES5, DYRK1A, AKAP1, IER3, SEMA3A, CPNE8, AURKA, E2F4, ABCC9, ACACA, ANK3, POU2AF1, NOTCH1, NEMF, ATP8B2, CCN1, ANGPTL4, ADGRB1, ADAM8, AKT2, ACE, PROCR, ACO1, ABCB8, CCL7, NPL, SREK1IP1, ABCC4, APAF1, CANX, CD27, CTBP1, APOD, BIRC3, BASP1, BCL2, GDPD3, SRC, PRG2, CHAF1B, FANCI, BUB3, ANAPC13, CARHSP1, GLI3, MT1A, ATF3, ABCC1, YBX3, MTTP, CXCL1
Column: supp_jem.20130736_JEM_20130736_TableS2.xlsx-sig6nolsc_txt-Unnamed_5
Caption: Supplemental Material

Genes (73): BAX, EDA2R, PPP2CB, CCND1, AGT, APEX1, BRCA1, ALDH1B1, ZNF222, DLGAP5, ARL4A, LTB, CALML4, AURKB, DGKH, GSK3B, HES6, FANCE, ABCE1, SLC25A37, SH2B3, CACNA2D4, ACAA2, USP39, CTBP2, ACBD3, APOBEC3B, ACLY, PSEN1, YTHDC2, A4GALT, ABCA3, CEBPD, VMP1, ANAPC2, CCN1, ABCC2, ADGRE3, CKS1B, CSRP1, MCM2, PCNA, CAV1, CDC20, DYRK2, MAP4K5, ABCD1, MS4A1, BMP8A, ADH1A, APLP2, ABCC1, BET1, SMPD4, RNF152, ABCC3, BCL11A, AKT3, TAGLN, TCF3, CST7, ADARB1, CLN3, BUB1, EPRS1, CDCA3, BAK1, ITGB3, CDKN2A, PMP22, ALDH3A1, TSPO2, IGSF6
Column: supp_jem.20130736_JEM_20130736_TableS2.xlsx-sig6nolsc_txt-Unnamed_6
Caption: Supplemental Material

Genes (77): DDX4, ANXA3, NDUFS6, ABCA4, ABCF1, CNTN1, MYL10, ATM, PF4, MS4A2, CRYAB, FGF4, BIRC2, LAMA4, MKI67, CAV2, RPS19, CSRP2, NPM1, ABCG1, ABCC3, STXBP4, CCNE1, GRM4, APOE, FKBP3, SSPN, ADH4, ANAPC4, BRD2, ARF6, ACTN1, RPLP2, ABCA5, PCDH9, CSF1R, BCL2, ITK, CDC20, BMP8B, ADI1, CA2, MCM6, ACKR3, PRKACB, SPDL1, RBPJ, CES1, ACO2, CD44, BAX, ACTA1, ZSWIM8, AKR1B1, NOP14, TESC, CCND2, BBC3, AIM2, ABCC5, ABCD3, DPF2, FZD2, ARRB1, RPS6KB1, F9, ALG3, DLL1, ACADS, TGFB3, MED25, ARHGAP24, IGF1, CLEC11A, HES7, PEX1, ARHGEF1
Column: supp_jem.20130736_JEM_20130736_TableS2.xlsx-sig6nolsc_txt-Unnamed_7
Caption: Supplemental Material

Genes (74): ABCC4, KIF20A, NCAPG, KCNK5, ARPC1B, FBXO11, F13A1, FUT1, CLU, PPP2R1B, ACOT11, ACVR1, CCNG1, TMEM273, ARRB2, HIPK2, ACTG2, AREG, AHCY, CYBB, ANAPC5, SLC39A3, PPP1R11, TWIST1, SEZ6L, CDC25B, NUCLEOLIN, CDX1, ATR, COL8A1, LY86, ENO2, CDC6, TGM2, PLPP3, PRKACG, ABCF1, GLA, BMP4, TNFAIP6, NKX2-2, ACLY, AMD1, USO1, ANXA3, ARAP3, ABHD11, NT5E, BID, ABCG2, DLL3, ABCF2, KLRK1, BUB1, BTRC, CCNI, GLI1, ACOT9, DTL, CYP4F3, ABHD10, IL1B, ABCB10, COL14A1, BBC3, MYCN, CDK2, ABLIM2, SLF1, NPM1, COL18A1, COL6A3, MAN2B2, CCNE1
Column: supp_jem.20130736_JEM_20130736_TableS2.xlsx-sig6nolsc_txt-Unnamed_8
Caption: Supplemental Material

Genes (75): ABCG1, SRRM2, POSTN, CCND1, TAX1BP1, HLF, CDKN3, TCFL5, CYP17A1, ACTR2, BPGM, SERPINE1, AP3S1, F2R, PARP2, PRC1, CSTA, TRAT1, TIA1, ABHD4, CASP3, CXCL5, GPT2, ABCF2, CDK4, DLL4, SLC11A1, CDK6, VCAN, CDC6, PPARG, HDC, ATP1B2, EP300, ACD, NFKBIZ, G3BP1, CSNK1A1, CDX4, SH3BP5, BCL6, PRKAR1A, ANLN, AGTR1, ABCB6, ATF2, THBS1, ACACA, GLI2, ADAM17, ANAPC7, ABHD6, AHR, TGM2, COL2A1, IL32, STK24, ARSB, CEP55, PTMS, PHB1, ACAA2, ADGRB1, NHERF1, COL24A1, MYBL2, PSMG1, AMPD2, ABCA5, CDK11B, BAMBI, TRDN, IFI44, PXYLP1, TAOK2
Column: supp_jem.20130736_JEM_20130736_TableS2.xlsx-sig6nolsc_txt-Unnamed_9
Caption: Supplemental Material

Genes (75): ACTR3, CXCL16, CLDN1, HLF, SPDL1, ISG20, APOL6, ABHD4, NDUFA11, AOX1, ANXA2, ANXA1, ACAT1, CD302, CD44, ABCD3, ATF4, EGR1, PTN, BMX, IL1R1, ADAM12, BAP1, APOC1, LCP2, RACGAP1, MAFB, CLIC1, HSPA1B, DTX1, TIGD5, AHR, CASP8, EXO1, TRMT112, DUSP1, BTG2, PRKAR1B, ACYP1, CEP70, ABCG1, PHACTR2, COL18A1, CERT1, CENPF, ADM, CCR2, TAOK3, CD14, VASH2, HEY1, COL6A1, SERPINI2, B3GNT5, GLIPR1, ACRBP, CD3D, SOX9, LGALS1, CST7, PLK1, MYC, ABHD6, ACBD4, GCNT2, RPA1, NPM1, FLOT1, GSTM5, ATM, ASPH, CDKN1A, PCLAF, TCF7L2, CSNK1A1L
Column: supp_jem.20130736_JEM_20130736_TableS2.xlsx-sig6nolsc_txt-Unnamed_10
Caption: Supplemental Material

Genes (71): B3GNT3, LAMB3, HEY2, PBK, ADORA2A, PEBP1, BDNF, ABLIM2, APBB1IP, MT-CO2, DOCK1, AHR, IL18, GSK3B, ARPC3, CPM, COL7A1, FABP5, AKR1B1, PPP2R1A, MAP4K2, TNFSF11, HDAC1, CHAF1B, ARIH1, PGLYRP2, PTGS2, ACBD6, CCN1, PLAT, CEACAM1, HP, ADAM22, COPS2, CD4, ATR, TRIM44, CASP9, VEZT, SRSF6, COL11A2, DUSP6, CALML4, HSPD1, E2F1, HMGB2, ABR, BAX, CSNK1D, PRKAR2A, ACOT11, MME, PLK2, KLF9, ABCG2, CCND2, CD44, TCN2, ADA, CDKN1A, ANXA5, CX3CR1, KLRF1, PWP1, CSF2RB, DTX2, ARHGAP9, ACTA1, TPD52L1, ACSS1, ACACA
Column: supp_jem.20130736_JEM_20130736_TableS2.xlsx-sig6nolsc_txt-Unnamed_11
Caption: Supplemental Material

Genes (72): AREG, DTX3, SLC25A36, ANP32E, ACADS, TPX2, CCNB1, ZBTB5, ABR, ADAMTS1, BRAF, AFF1, BBC3, CRIP2, SFRP2, ZNF442, BHLHE40, CD28, BUB1, CD93, LSS, HMGCR, TGFBI, TRAF7, DHRS9, CKS1B, FAS, CSNK1E, ARL4C, ADAM10, KNTC1, ABHD3, PXN, VLDLR, LY86, EGR1, ACTN2, CES2, VCAN, PRCP, CCND3, CNN2, CCN1, PRKACB, ACAA1, C11orf24, ARRB1, CD48, MAFF, CDC25B, PCNA, MMP7, DHCR7, ID2, ACTR3B, ACOXL, AIMP1, GADD45A, RAPGEF3, ASPH, LCORL, NOP56, PRKAR2B, YTHDC1, ACTN1, CXADR, COL7A1, AKR1C4, PLCB4, ASB2, NAMPT, CYP24A1
Column: supp_jem.20130736_JEM_20130736_TableS2.xlsx-sig6nolsc_txt-Unnamed_12
Caption: Supplemental Material

Genes (69): DDX4, CEBPA, ZBTB16, GJA1, ABHD6, PLAGL1, DBNDD2, PRKACG, ADCK2, DUSP1, PAICS, FOS, EIF4A1, ARF5, MDM2, BCLAF1, MCM3, ITPRID2, DHH, COX6B2, ASIC1, AKT1, SUPV3L1, PRF1, CACNA1A, TMEM106C, RFC3, ACY1, VCAN, PTCH1, ACACA, CCNB2, CDKN1A, CDKN2B, ADAM11, SPAG5, AXIN2, TUBA4B, ASPM, ITGAV, BCL2, HSPG2, ADARB1, CTLA4, CEP55, ADORA2B, CYP2E1, IFIT1, TTK, MYL10, ABTB1, BHLHE41, BUB1B, LUC7L3, ANLN, NUP88, ENC1, CSNK1G1, PLIN4, CDK6, CRAT, FHL1, FGL2, LTB, ACSL1, DTX3L, ATP9A, CD55, AKAP13
Column: supp_jem.20130736_JEM_20130736_TableS2.xlsx-sig6nolsc_txt-Unnamed_13
Caption: Supplemental Material

Genes (69): AEBP2, PCNA, CLEC4D, CACNA1B, ATF5, HNRNPD, CDKN1A, ZNF629, S1PR3, MRPL17, LAS1L, AMD1, JCHAIN, CCNB3, LAMB2, INAVA, NOTCH2, DTX4, ABTB2, HES1, CCN1, MCM4, VCAN, LAPTM4B, C5, MANF, PTHLH, CCDC80, FABP5, ADCY3, CUL1, CSNK1G2, PDCL, RYR3, SHH, SPI1, RORA, GSTA1, ACSL4, PRKAR2A, FOS, BRAP, FOSL2, UBE2C, RPA3, HOMER3, ALAS1, EMP1, CRYAB, EPHX4, GCNT2, CST4, CLU, NCOA3, ADCY1, STX2, ST3GAL4, WSB1, ACHE, ATR, PGLYRP2, AQP11, ACADS, ADCY6, CTDSP2, MARK3, ADAM33, DVL3, BUB3
Column: supp_jem.20130736_JEM_20130736_TableS2.xlsx-sig6nolsc_txt-Unnamed_14
Caption: Supplemental Material

Genes (72): ABLIM2, CDC25A, FGF2, RORA, IL1RN, KMT2C, NASP, CD34, MCM7, CD44, CSNK1G3, FGF9, CSGALNACT2, IGF1, BRCA1, CNTN1, TNFAIP3, NQO1, TLE5, ID4, SERPINE2, ADCY5, DLGAP5, MSI2, ACAA1, CTNNA2, ADSL, AUH, CRTAP, DDB2, PRCC, CACNA1C, CCNA1, PRKAR2B, TUBA8, ATRX, DAXX, BSG, CDADC1, TAF3, CXADR, ASIC1, ADAMTS10, CADPS2, FGR, RB1, AQR, CCND1, ATP1B1, ADH4, ACTN1, APOC3, ACOT7, MPO, GPR171, TFPT, POLR2A, EMP1, FOSB, DKK1, COL9A1, ANTXR2, ALOXE3, LY6S, DVL1, CCN1, ASNS, CCN2, SMO, AXIN2, VDR, SMC4
Column: supp_jem.20130736_JEM_20130736_TableS2.xlsx-sig6nolsc_txt-Unnamed_15
Caption: Supplemental Material

Genes (67): OSM, RRM2, SLC14A1, CACNA1D, PTPA, SUFU, IGFBP2, DHH, CTNND2, TIMP3, EDA, PTCH1, AHNAK2, CRABP2, TYROBP, AFAP1, FGF2, GNLY, MAPKAPK2, FCN1, LARP4B, PTCRA, ATP2A3, CXCL1, AFG3L2, ACYP1, ACO2, JUP, RPS19, IL6, PLEC, DVL2, PPP2R2A, MPO, EXO1, STXBP1, ACBD5, ASIC3, IFI44, COL9A1, AMPD2, ACSL1, CALML4, CCNA2, CCND2, INA, APRT, STXBP4, NLE1, NCAPD3, ARPC3, DGKA, ADCY8, FYN, CTSW, ADAMTS16, DYNC1H1, CAPN2, HSP90B1, DTL, CD9, SFPQ, FOXG1, TSPO, GOLGA8A, TRIP13, FOXN3
Column: supp_jem.20130736_JEM_20130736_TableS2.xlsx-sig6nolsc_txt-Unnamed_16
Caption: Supplemental Material

Genes (68): C3, CMTM8, FOXC1, CCRL2, ADGRL4, DVL3, ECSIT, CYP24A1, CASP9, ARF1, PBK, CAST, ANGPTL4, FST, PARP1, ASIC1, AGPAT3, TGFBR2, STAT1, GPSM1, DKC1, SPTSSB, ACSL3, ACE, ASPH, CCND3, EEF1A1, SMC3, BCAN, SREBF1, GPNMB, LPL, GIMAP1, LCN2, UBE2S, RAB27B, TMEM97, TNFRSF21, ACOT7, CACNA1E, CPA3, ALAS1, EDN1, CCN1, NCF2, CCNB1, RASGRF1, CDH17, DMTF1, PCF11, CTPS1, ATP2B1, ENG, KIT, RAB4A, FANCE, ADD3, AGL, PNLIPRP3, FBXW11, FAT2, GINS2, ADAMTS7, GCNT2, COMP, ITGA5, TP53, KLRD1
Column: supp_jem.20130736_JEM_20130736_TableS2.xlsx-sig6nolsc_txt-Unnamed_17
Caption: Supplemental Material

Genes (65): H3C2, PHLDA1, FOXC2, EXT2, ACHE, RRP7A, AMH, PCK2, CCNB2, ADAMTSL2, GOLM1, PHB2, HMGB2, DBH, CACNA1F, ADM, CCNE1, ACTB, AKAP13, SLC12A2, AK2, LBR, ADPRH, GATA3, AGPAT5, ASS1, SRM, TXNIP, MAP6, CCNH, GNG12, ELL2, HLF, GUCY1A1, ACOT9, ALCAM, CRYL1, CD63, TMTC3, MMP11, XPO1, ACOT2, TNFRSF4, BEX1, F9, GAS1, ATP5F1D, SMC2, BCL11B, RPL35, PMP22, EP300, ATP10D, PLAGL1, EGFR, DUSP4, PFKFB3, CXCL16, TNFRSF1B, ANGPTL6, CDO1, LAMB3, SLC27A2, GADD45G, OMD
Column: supp_jem.20130736_JEM_20130736_TableS2.xlsx-sig6nolsc_txt-Unnamed_18
Caption: Supplemental Material

Genes (68): LDHB, EPHA4, PPAT, H2AC7, CPA3, IL18, TLE5, CEBPD, SLC45A3, COL8A1, DUSP5, ADARB1, TPSAB1, CCNE2, HBEGF, ACVR1B, PTHLH, FBXW7, HES1, RTP4, MME, IFT81, PBX3, ATP12A, HSPA4, GLI1, TUBA1A, BPI, KAT2A, PSMB8, CCNG1, BMP4, PGD, ADRA2C, SLC7A7, FABP4, SORD, ACTN1, HNRNPA2B1, CCNB3, NFKBIA, DDX17, PRTN3, AHCY, DYRK3, ATP5PB, CD34, MYBL1, FEZ1, IGFBP4, AP3B1, EN1, CDK2AP2, TNFSF10, ATR, SERPINB2, CCN2, CACNA1G, E4F1, G3BP1, ACOT4, TNFAIP3, PROCR, MMP14, ALKBH1, VCAN, ACIN1, FOXD1
Column: supp_jem.20130736_JEM_20130736_TableS2.xlsx-sig6nolsc_txt-Unnamed_19
Caption: Supplemental Material

Genes (68): ACTN4, ACY1, HDAC1, TPSAB1, LEF1, COQ8B, ITSN1, GLI2, TRAPPC2, CRIM1, CELF1, AGPAT2, GPSM2, PROCR, ACVR1C, DEFA5, ACOT7, NDRG1, CACNA1H, IFI30, AP3S1, EDN1, BMP7, CDK7, CCNG1, IGF1, CHAC1, AMD1, GPT2, ZBTB11, IL1A, S100P, ATP1A3, CCND1, DNAJC6, ANGPTL4, RECQL, RBP1, FHL2, DGAT2, ZNF394, AIMP2, TUBB3, AHI1, PALM2AKAP2, ERCC5, NOTCH1, ACSL1, EN2, H2AC25, GAS1, PCLAF, GFI1B, NKD2, NPM3, WARS1, RHOQ, HSPB1, HES1, BTNL8, IL10RA, PIN1, AUH, FANCI, PURA, TKT, APOBEC3B, EMB
Column: supp_jem.20130736_JEM_20130736_TableS2.xlsx-sig6nolsc_txt-Unnamed_20
Caption: Supplemental Material

Genes (58): SSX2IP, FCGR3A, ATP2A2, BOP1, CSGALNACT1, DDX4, CASP1, ADCY1, MINPP1, HNMT, LAMB1, FGF18, GAS2, KNTC1, CALU, FARSA, CCNG2, GADD45A, EFHD1, AHNAK, AKT1, ETS2, ANKRD10, ADAM15, POSTN, CACNA1I, UGGT2, MNDA, S100A13, NOTCH2, NDUFA1, IL2RA, FHOD3, DIO2, APOL2, KIF20A, SRSF10, IGFBP7, GIMAP6, AGPAT3, P2RX5, G0S2, ACP1, IGFBP2, HDAC2, KLF6, ITGB7, ADAM10, FKBP9, RUBCNL, FCMR, ACTA2, CCND2, CDKN1A, AHSA1, GLI3, CCN2, SMAD2
Column: supp_jem.20130736_JEM_20130736_TableS2.xlsx-sig6nolsc_txt-Unnamed_21
Caption: Supplemental Material

Genes (63): ADAM15, CLCF1, MKNK1, FCER1A, TNFAIP3, LAPTM4B, CCND3, STXBP4, CCN1, OMD, DCK, AGRN, DCAF7, PITX2, ADD1, FLVCR1, SLC2A3, TNFRSF1A, MCM2, ACTB, ARRDC4, PES1, JUN, TYMS, EMG1, DPEP1, SFPQ, CEBPD, GDF10, TXK, ALDOA, EXT1, AK2, EPHB6, PXYLP1, MYBL2, ASAP2, HES1, ATP5F1A, IL7, MGST1, FGF4, EFCAB13, CDKN2A, ODC1, EFNB2, ADCY3, PTHLH, ZMYND11, KANK2, TMEM38B, APOL6, NOTCH3, AOAH, NKD2, SDC4, CACNA1S, SHISA5, SNCA, TMED10, GSK3B, GNS, CD82
Column: supp_jem.20130736_JEM_20130736_TableS2.xlsx-sig6nolsc_txt-Unnamed_22
Caption: Supplemental Material

Genes (61): ACTN1, SLC12A3, ECM1, BMP2, SLC24A3, AKAP13, JAG1, KLF10, NF2, HMOX1, CACNA2D1, INHBA, SLC6A8, IER3, MCL1, NDRG2, ARCN1, AGTR2, PTPRK, ALDOC, FMNL2, CLNK, PGAP1, HHIP, ADAM17, MCM3, ATAD3A, LIMS3, RAG1, ADD3, CLIP2, AKAP1, UBE2T, FGF9, EIF2AK2, ANKRD36, MEIS1, PBX3, DPYSL3, CCNE1, ATP5PF, S100P, ACTA2, NOTCH4, IGF2R, COL13A1, CA9, CHEK1, SERPINF1, LRRC75A, IGFBP6, SLC25A12, PBK, PAIP1, VAMP5, HTRA1, B4GALT3, ABCD2, F3, PCID2, SPTSSB
Column: supp_jem.20130736_JEM_20130736_TableS2.xlsx-sig6nolsc_txt-Unnamed_23
Caption: Supplemental Material

Genes (61): LILRB1, FN1, CHEK2, IHH, EEIG1, BASP1, MSRB1, FNDC1, ANK3, SLC4A3, SUSD6, GCH1, ACTR10, IGF2, SERPINA1, DLL1, SLC7A2, ADAM19, TMEM45A, COMTD1, AKR1E2, JAG2, CCNE2, RHEX, ANKRD40, NR4A2, AREG, COL4A2, NR3C1, CDK4, LTB, ALAS1, ADM, EDN3, GCLM, PFKM, CACNA2D2, HSPH1, SLC50A1, PCNA, DIAPH1, MCM4, ETS1, ACTR1A, TAF9B, IL18, SLC25A12, TGFB2, CCNH, PAK2, CACUL1, ITGA6, FNDC3A, VEGFA, ADRA1D, ACTR3, CDK2, ATP5PO, AHDC1, PLPP3, DUSP1
Column: supp_jem.20130736_JEM_20130736_TableS2.xlsx-sig6nolsc_txt-Unnamed_24
Caption: Supplemental Material

Genes (63): ASS1, EPHB3, DUSP1, ANKRD17, SPATS2L, DLL3, CCNH, ALDH7A1, CDK4, LFNG, S100A10, ANLN, CLTA, LRP2, PPARG, IGFBP4, ZNF675, FUCA1, ADRA2B, PARPBP, ATP8A2, ARID3B, PITX2, IRF1, EZH2, TNFRSF10B, GADD45G, ADAM8, MCM6, ATP8A1, RBP1, ADAM2, EXTL2, ADRA2C, DNA2, GADD45B, CCT2, LMCD1, AKT1S1, SLPI, PLK1, EDN1, WDHD1, C1RL, MAP1A, AHI1, BNIP3L, LCAT, TTC3, DVL3, STAT5A, DDAH2, RTP4, FOSL1, SAMHD1, FGF7, LMO2, SOD1, MAPK3, CACNA2D3, CREBBP, TPSAB1, ACTR5
Column: supp_jem.20130736_JEM_20130736_TableS2.xlsx-sig6nolsc_txt-Unnamed_25
Caption: Supplemental Material

Genes (59): MAPRE3, TAGLN, MCM7, COL1A1, ADD2, AP3S1, ARHGAP1, ACVR1B, CCN5, ALPP, AHR, LMO4, PNISR, ANP32B, EHD1, ALOX15, GRK2, MAN2B1, PLXNA2, RPL28, TTPAL, FOXN1, F2R, ITPR3, HLF, ANP32E, PRKACA, CDC14A, RRM2, ZNF84, TXNRD3, CACNA2D4, DNMBP, NOG, CCT7, ALDH18A1, GAS2L3, ARID5B, ALOX5, MARVELD1, PLK2, FZD9, FRMD4B, TYROBP, F13A1, PTN, GLMN, GBP3, ADRA2C, LOX, BCKDHA, MMP15, ICAM4, DLL4, CDK6, CSNK1A1, TREML2, ADCY6, IRF8
Column: supp_jem.20130736_JEM_20130736_TableS2.xlsx-sig6nolsc_txt-Unnamed_26
Caption: Supplemental Material

Genes (59): DLK1, RPRD1B, PRKACB, GDNF, GAS1, MKI67, RAD51AP1, GLRB, ITPR3, TCOF1, ZFPM2, ANXA13, HEXB, AFMID, ROCK2, MAST4, RALY, LMX1B, NPC2, CLNK, ALDH1B1, DVL1, EBI3, CD58, S100A12, FGF9, E2F4, ADD1, MANF, MDM2, HERPUD1, DUSP22, FABP5, ENSA, ANP32E, CDKN1A, ACSL1, ACVR2B, CSNK2A1, ADIPOR2, GSTA4, CACNB1, SCNN1A, TSC22D3, QKI, TLE5, FST, AKR1E2, CCL3, MAML1, ANGPTL4, PTHLH, BCL2, PRKCB, PPP1R9B, TCAP, CDC14B, DENND1B, IL2RB
Column: supp_jem.20130736_JEM_20130736_TableS2.xlsx-sig6nolsc_txt-Unnamed_27
Caption: Supplemental Material

Genes (59): LTBP4, PTPRC, CACUL1, ARPC5L, CD3G, RAC1, BCR, MEIS2, ACYP1, GREM1, AGPAT2, GAS7, CDKN2A, SEC62, FGD6, ACKR5, PRKACG, GAD1, QPCT, CDCP1, EPHA2, MRPS26, ANTXR1, CDC16, ANGPTL6, TSHR, CLEC7A, FZD7, NDN, AKT3, TSC22D1, ANXA3, ACVR2A, DIP2C, VWF, CAPRIN2, RNF19B, MRC1, CD86, PLIN4, PGGHG, P2RY14, CSNK2A2, NGF, MAML2, MYC, EHBP1L1, KHNYN, SH3BP5, FCER1G, RSRP1, ALG1, AGPAT1, CACNB2, ADI1, JAG1, SDC1, NCAPD3, ADH1A
Column: supp_jem.20130736_JEM_20130736_TableS2.xlsx-sig6nolsc_txt-Unnamed_28
Caption: Supplemental Material

Genes (60): ELF1, DSCC1, AOC3, JAG2, ADM, GAST, ALDH5A1, VPS50, ADGRG2, ELF3, TNFAIP2, VAT1, SDC1, KDM4B, SEMA3A, LEFTY2, CASQ2, BSG, ANXA4, MCM2, NHLH2, IFI44, RFC3, ALG14, GLIS1, C3, MSI2, MAML3, GATM, NCF2, VENTX, ACYP2, CACNB3, ARSB, GIMAP4, ALDH1B1, AGPAT3, ADORA2B, FHL1, CDC37, NFKBIA, RTP4, CSNK2B, CARD6, G3BP1, FUT7, HAS2, NR3C1, AGPAT2, NCAPG, HPCAL1, PRKX, CDC20, SPARC, GIMAP6, TUBA4A, CHEK1, ZNF655, ANKMY2, DENND1B
Column: supp_jem.20130736_JEM_20130736_TableS2.xlsx-sig6nolsc_txt-Unnamed_29
Caption: Supplemental Material

Genes (57): GFI1, ELF4, KDM1A, MFNG, KDM4B, CACNB4, IDH1, IER3, NFIL3, AHNAK, MRPS28, HEATR5A, GPX2, CLIC1, KANK2, HTRA2, CHEK2, NPM1, ALDH2, NIT1, RPA3, RABL6, CDC23, NTF3, CACNB2, IFITM3, CCDC90B, CTSD, EMX1, SFRP2, MXRA7, GPRC5B, TFR2, ALG3, ITGAM, ADM2, ADPGK, NINJ1, FOXC1, MIF4GD, GCG, THBS3, IFNGR1, MCM6, PUM3, IL32, TIA1, AP3D1, AGRN, UBE2C, VSIG1, ARTN, CLEC4A, MGST1, FN1, BTF3, CARD9
Column: supp_jem.20130736_JEM_20130736_TableS2.xlsx-sig6nolsc_txt-Unnamed_30
Caption: Supplemental Material

Genes (58): HUWE1, ERAP1, HSD17B2, CD1C, CTPS1, CDCP1, AHR, LTBP1, ADK, CBS, ANKRD28, GJA1, JUNB, TSPYL4, DEPDC7, NCOR2, ADAMTSL3, MRM3, PCNA, FANCA, AGTR2, IRGM, SLPI, CACNG1, RAB6B, PTCH1, C7, MYO5C, FAM117B, MGP, PDLIM1, CYCS, CDC25A, CSF1R, FZD1, DAXX, GPRC5A, CCDC112, ADPGK, AP3M2, AIMP1, EPOR, HEMGN, ELL2, ALDH3B1, DTWD1, ADRB2, BEX1, CD200R1, AP1G1, GPRC5B, PARP2, LILRA3, LRBA, ARHGDIA, ITGB2, LPAR4, NKG7
Column: supp_jem.20130736_JEM_20130736_TableS2.xlsx-sig6nolsc_txt-Unnamed_31
Caption: Supplemental Material

Genes (56): TLE5, BUB1B, IL33, ABHD6, LDB2, CYB5A, DDB2, NCSTN, PAPSS2, AP4B1, PTCH2, AGXT, FZD7, OSBPL9, FRMD4B, TAGLN, CDK6, ASNS, PBK, ZNF43, BEX3, ADCK2, PLXDC1, PPIF, SMC4, AP2A2, PLK2, CATSPERT, GJA1, HMGCR, ID3, PARD3B, PLOD2, CACNG2, CCDC148, TMPRSS3, IGF1R, CDC25B, CALR, HSPB1, AIP, ENC1, RIDA, SATB1, GDF5, ANKRD6, AFG3L2, CCDC86, NCOA3, CCNB1IP1, WASHC4, PLK3, LGALS2, CCDC90B, FANCA, GAPDH
Column: supp_jem.20130736_JEM_20130736_TableS2.xlsx-sig6nolsc_txt-Unnamed_32
Caption: Supplemental Material

Genes (56): GZMK, AGPAT1, PHGDH, HEG1, AKAP4, EI24, CADM1, AK1, APOBEC3A, JAML, IFITM1, DAP3, TCF3, ANP32E, ACTA1, PMAIP1, URB1, CDC25C, BTLA, HNF4A, HSD3B7, APBA3, PRC1, HNRNPAB, SIRPB1, CDK6, PPIF, RAB23, IFIT1, SLC1A5, NOTCH1, SH3BP5, RABEPK, SPAG5, RAD51, AFP, CCKBR, CACNG3, CBR1, EPAS1, FKBP9, MYOM1, GREM2, HNRNPUL1, AMPD2, ASPM, APEX2, INHBA, ADCY1, ASPH, CHST2, DLST, POGZ, CDKN3, GADD45G, MAPK1
Column: supp_jem.20130736_JEM_20130736_TableS2.xlsx-sig6nolsc_txt-Unnamed_33
Caption: Supplemental Material

Genes (57): IL1R1, ZFP36, ID2, SLC5A3, AKAP8L, NRP1, PMM2, ID4, NOTCH2, GCAT, IRS1, TGFB3, APC2, ANAPC1, DGKZ, ACTB, NEK1, NDN, ADCY3, FEN1, E2F1, ANK3, RACGAP1, ANXA1, AGPAT5, PTPRU, ASTN1, BMPR1A, AHNAK, RTN1, POMZP3, AKAP1, CDC20, EPHA2, TRIP13, CDKN3, POSTN, FAS, SHH, ZWINT, CCL3L3, RUNX2, ZDHHC14, CENPE, TOP2A, CACNG4, CDC26, OTX1, TCL1A, PRTFDC1, GRB10, ARHGAP19, CCR3, BEX1, IHH, AMN, DBN1
Column: supp_jem.20130736_JEM_20130736_TableS2.xlsx-sig6nolsc_txt-Unnamed_34
Caption: Supplemental Material

Genes (55): CRISPLD2, CDC27, L1CAM, KCNJ16, ITGA2, ARHGAP8, VPS13B, CLCN3, KANK3, CCT6A, SERPINI2, IDH1, UBE2S, PCOLCE, ATF3, NDUFB5, IGF1, NOTCH3, COMP, AIP, GRK5, EI24, NDN, GLA, SCGB2A2, CEBPA, MAD2L1, APLP2, CDKN1A, AKNA, CENPF, TREML2, CD9, COL5A1, ADAMTS3, PPARG, ZFPM1, EPS8L2, RPS11, AKAP13, IER3, RAB13, DHCR24, TSPAN12, AJAP1, SMO, IL1R1, THBS1, ANAPC5, ANXA4, CACNG5, ADCY9, IRX3, PMP22, GADD45A
Column: supp_jem.20130736_JEM_20130736_TableS2.xlsx-sig6nolsc_txt-Unnamed_35
Caption: Supplemental Material

Genes (58): GIMAP1, CNMD, ATP7A, IDO1, CEP70, PTGR1, ORC6, ATP6V0A2, RAB34, GPR137B, CENPF, NOTCH4, IL24, AKAP12, CDC45, HCK, B3GALNT2, AP1S2, ARHGDIB, SACS, TRAF3IP2, TMCC1, SCRIB, CLEC2D, PPP3CA, DGKA, ANAPC7, CACNG6, NRK, AKR1C1, ACVR2B, ANKRD9, ESRRA, PEG3, NAXE, ADIPOR2, GRK2, IGFBP6, MPZL2, TWIST1, VPREB1, STK36, BLM, ZNF468, SMC2, CCDC85B, LRRC17, HBEGF, UHRF1, GADD45B, KLF10, AK1, CITED4, CCT8, AKR1B10, IGF2, EP300, TIMP1
Column: supp_jem.20130736_JEM_20130736_TableS2.xlsx-sig6nolsc_txt-Unnamed_36
Caption: Supplemental Material

Genes (53): CDC6, IL6, AKR1C1, NKG7, CFDP1, NUMB, HIP1, SUFU, B3GNT5, CD1D, EGR1, REXO2, TCN2, ZNF629, CTSW, ID2, RPL35A, ADM, MAB21L1, CEP70, ESR1, AP3B2, AP1G2, GADD45G, ATXN1, CACNG7, KLF4, UNC5B, DNAJA1, PTCHD3, ARL4A, TLR7, PLCG2, ADAM8, APOF, CXCL10, ETV4, DHRS1, ALDH1B1, CDKN2C, ANGEL1, AKAP13, SORL1, BASP1, MME, PPCS, IFNG, INHBB, SEMA3C, NUP214, CLNS1A, RB1, SMTN
Column: supp_jem.20130736_JEM_20130736_TableS2.xlsx-sig6nolsc_txt-Unnamed_37
Caption: Supplemental Material

Genes (56): TPX2, ACOT1, ISL1, ELOA2, SCAF11, IL33R, ANXA2, AKR1A1, CXCL2, SLC20A1, NDUFA12, DNAJB1, HACD4, RUNX1, TRMT1, CACNG8, FADD, NODAL, CORO1A, EPPIN, IRS1, ETV5, NBEAL2, USPL1, RPS11, AKR1C2, CDC42EP1, WNT1, SURF1, RWDD4, AP1S3, RB1CC1, IER3, LGALS1, MRPS6, VDR, ARL6IP1, ANK2, CPNE8, B2M, NUMBL, RGS2, LAPTM4B, NUDT6, COL17A1, AR, AP3S1, ALDH3B1, ABCC4, CFL2, PRKCH, GTSE1, KLF5, CDC7, UROD, ADRA2C
Column: supp_jem.20130736_JEM_20130736_TableS2.xlsx-sig6nolsc_txt-Unnamed_38
Caption: Supplemental Material

Genes (53): B3GNT3, NUTF2, TMCC1, ATL2, IRF7, DDX28, MPZL2, LAMA5, CCN4, VCAN, CDK1, TXNIP, ANKMY1, LTB4R, IGF1, COX7C, CD55, FAF1, GREM2, DCBLD2, TRIM44, INHBA, APC2, SLC2A3, DBT, RUNX3, CD27, ALDOC, MYCT1, SESN2, CD160, NR4A1, AP3S2, RPRM, CASP3, CEP55, SCD, ANKRD11, ISLR, CDKN2A, RBX1, WNT10A, AKR1B10, SYNE2, ARG1, ITGA1, ALPI, DNTT, HAUS6, ALDH18A1, GRK3, AKR1C3, KAT2B
Column: supp_jem.20130736_JEM_20130736_TableS2.xlsx-sig6nolsc_txt-Unnamed_39
Caption: Supplemental Material

Genes (55): CEACAM1, DACT1, RHOBTB3, CD14, IRX3, JAG1, HDGF, CRYBG3, ALG1, ALPL, EOGT, CDK2, APH1B, B4GALT3, DVL1, INHBC, AKR1C1, CHEK1, AKT1, SFRP2, HMMR, LIMK2, APCDD1, PSEN1, STAC, XK, PPARGC1A, CD55, ITGAX, ANKRD16, ARL6IP6, PRICKLE1, S100A6, TTK, RUNX3, OSGIN2, GADD45A, MEFV, WNT10B, NLE1, FADS1, ISG15, P2RY14, CXCR4, CROT, IGFBP3, JAML, KLF4, LDHB, ANKRD12, RPF2, FAS, ARHGDIG, SPARC, ABCC10
Column: supp_jem.20130736_JEM_20130736_TableS2.xlsx-sig6nolsc_txt-Unnamed_40
Caption: Supplemental Material

Genes (53): PPP1R15A, DCBLD2, SLC4A10, IRF9, E2F8, TLE5, SYNJ2, KLHDC8A, MSRB1, AKT2, CUL5, ALG3, GCH1, JUN, PSEN2, SPEG, APOBEC3B, CEBPG, FADS3, CDC25B, WNT11, GAPDH, DLGAP5, AARS1, DUSP22, FAM117B, ZNF7, SAP18, NUP107, ARMC1, PTAR1, MYCT1, KLK2, SELENOP, EBNA1BP2, TLR8, LRRN3, ARHGEF16, AKR1C2, AP3M2, PDGFRA, ARL5A, BATF, HOXA9, TUBA1A, NOTCH1, BMP5, SLC2A10, GPX1, CYBB, CDK4, PIDD1, RAB32
Column: supp_jem.20130736_JEM_20130736_TableS2.xlsx-sig6nolsc_txt-Unnamed_41
Caption: Supplemental Material

Genes (53): SLC43A1, LIMS2, CYP4F3, AKT1, METTL1, PPP2R2C, P2RY14, SMOC1, ITGB7, TCF4, MDM2, APOBEC3F, LCK, PDLIM1, CDC42, WNT16, MARCKS, NOCT, CYB5A, CDK6, PSENEN, PROM1, PTGS1, EEF1A2, ZNF195, GTSE1, TCEAL8, ZKSCAN7, TUBB3, ALOX15B, KLF5, ALX3, LDLR, DST, BAZ1A, S100A9, PTGS2, ARL6IP1, APOL2, ARHGAP31, GATB, SPTA1, KLK3, FLT3, CA12, ALAS1, ALDOC, APEX1, BOLA2, RIPOR1, CCDC121, CEBPZ, CLMP
Column: supp_jem.20130736_JEM_20130736_TableS2.xlsx-sig6nolsc_txt-Unnamed_42
Caption: Supplemental Material

Genes (53): LMOD1, HIF1A, LAMB1, PIK3CD, ASF1B, LDLR, CKS2, APBA2, DYNC1LI2, IBTK, REEP1, L1CAM, ROBO4, ALOX5AP, PADI2, ALOXE3, TIMP3, NLK, HMGB3, AGA, FAM171B, CDK7, ALDH1A3, FHOD1, PLEKHA1, KRT5, MDM4, RRP9, AMACR, CALCRL, DCBLD2, PTCRA, DARS2, DST, EIF3B, ATL2, CARD9, PLOD2, NIN, APP, APOC2, AKT2, FANCL, BCL3, TM4SF1, MEF2A, CAD, SMAD9, ACSM3, SMOC2, WNT2, NAXE, RHOU
Column: supp_jem.20130736_JEM_20130736_TableS2.xlsx-sig6nolsc_txt-Unnamed_43
Caption: Supplemental Material

Genes (55): RHOQ, PDE4B, AMH, LBP, KCNK1, TYMS, CHUK, RBPJ, LRRK1, DENND2D, APRT, TP53AIP1, DST, ARHGAP26, CLCN4, CASP6, GPC1, ASIP, EIF4G3, CATSPER1, PLSCR2, COL8A2, NME8, TFPI, WNT2B, MNS1, LEF1, ALS2CL, AGPAT3, ALDH2, TMEM163, ANXA5, CFB, BLM, HIPK2, FKBP1A, SDC4, DYRK2, ALCAM, HOXA5, REEP1, DBN1, ID1, IFT22, APOL1, PC, ATP1B2, UBE3A, SREBF2, CDKN1A, ARPC1B, AKAP13, RUNX1, KCTD12, MGAT2
Column: supp_jem.20130736_JEM_20130736_TableS2.xlsx-sig6nolsc_txt-Unnamed_44
Caption: Supplemental Material

Genes (54): ACSL5, BLVRB, IER2, ARHGAP4, DDR1, CRYBB2, ALDH2, IL15, AMD1, ANXA6, NAA16, ASH1L, HIGD1A, RBPJL, AGPS, ALDH3A1, FKBP2, DYRK2, LY96, APOL4, FKBP3, HSPA4, CRK, LTBP2, MRTFA, WNT3, EIF5, PERP, AMN, LGR5, ZFYVE16, MAFF, MYCN, SOAT1, FGFR3, PTPRE, SLFN5, UBE2C, FLT3, SEMA3C, TGFA, H2AC18, LGALS3BP, GAL3ST4, CTNNBL1, NAA10, CDKN1B, CCN4, ASXL1, LIPG, CNR1, ASB11, LGALS3, ACAA2
Column: supp_jem.20130736_JEM_20130736_TableS2.xlsx-sig6nolsc_txt-Unnamed_45
Caption: Supplemental Material

Genes (52): TGFBI, ESRRA, WNT3A, ZNF12, AMMECR1, ATAD2, SLC2A3, APOBR, TRIB1, MET, ALDH3B2, BMP6, RTKN, MTHFD2, TSC22D1, MMP3, PPP2CA, LMO2, SEMA4F, APOL6, ANKMY1, BEX1, AIFM2, ALCAM, PMAIP1, ME1, RPRD1B, NUP107, CLEC7A, COG2, NAT9, E2F7, AGTPBP1, CDKN1C, MAPK9, PCCB, DENND2D, BCL6, AXIN2, CSPP1, FAM120A, PRMT2, UBE2T, RFNG, ASH2L, ALDH3A2, PPT1, ARHGAP8, FKBP11, CRKL, HMMR, ARHGEF2
Column: supp_jem.20130736_JEM_20130736_TableS2.xlsx-sig6nolsc_txt-Unnamed_46
Caption: Supplemental Material

Paper: PMC3892968 (part 1 of 10)
